Paper: PMC9293889
Gene lists read by software from the paper's tables and supplementary files (Rummagene). Names were converted to human gene symbols, whatever the organism studied; row order is not kept.

Column: 41467_2022_31698_MOESM3_ESM.xlsx-Fig_6d_Supplementary_Fig_6e-Unnamed_2
Genes (5): PDX1 SOX9 ONECUT1 MNX1 NKX6-1

Column: 41467_2022_31698_MOESM3_ESM.xlsx-Fig_7a-Unnamed_2
Genes (5): SOX9 GAPDH NKX6-1 PDX1 MNX1

Column: 41467_2022_31698_MOESM3_ESM.xlsx-Supplementary_Fig_7a_7b-Unnamed_1
Genes (8): IGF2BP1 YTHDF1 IGF2BP2 YTHDC1 IGF2BP3 YTHDF2 YTHDC2 YTHDF3
